Source: Rummagene, which extracts columns of genes from supplementary tables. Genes are given as human symbols even where the study used another organism, and not in the table's order.

Genes (1422): AAR2, ABCA12, ABCB5, ABCD2, ABHD12B, ABHD6, ACE, ACKR5, ACO1, ACO2, ACOX2, ACP2, ACSL4, ACTB, ACTR1B, ACTR2, ACTR8, ACVR1, ACVR1C, ACVR2A, ADAM19, ADAMTS18, ADAMTSL1, ADCY7, ADGRF4, ADH5, ADNP, ADORA1, ADRA2C, AGA, AHR, AKIRIN2, AKR1A1, AKT3, ALB, ALG12, ALG13, ALX1, AMIGO1, ANAPC2, ANAPC7, ANGPT2, ANKDD1A, ANKFY1, ANKHD1, ANKK1, ANKRD13A, ANKRD17, ANKRD31, ANP32D, ANXA2R, AOPEP, APEX1, APEX2, APLP1, AQP2, AREL1, ARF3, ARFGEF3, ARGFX, ARHGAP17, ARHGAP19, ARHGEF7, ARID1A, ARID4B, ARL11, ARL5A, ARL8A, ARL9, ARMC2, ARMCX5, ARV1, ASB17, ASB5, ASB9, ASGR1, ASH2L, ASIC1, ASNSD1, ATG12, ATG2B, ATG3, ATL3, ATM, ATMIN, ATP1B4, ATP2A2, ATP2B4, ATP5F1C, ATP5MK, ATP5PB, ATP5PD, ATP6V1C1, ATP6V1G3, ATP8A1, ATPSCKMT, ATR, ATXN3, ATXN7L1, B4GALNT4, B4GALT4, BAG2, BANK1, BANP, BAP1, BCKDK, BCL10, BCL2L11, BCL6, BCLAF3, BEND5, BET1, BLMH, BLTP3A, BMAL1, BMI1, BMPR1A, BNC2, BOLA3, BPNT2, BPTF, BRCA1, BRD2, BRD7, BRDT, BRI3BP, BRSK1, BST1, BTBD8, BTN3A3, BTRC, BUB1B, BZW1, C11orf65, C12orf56, C19orf12, C2orf42, C5orf22, C8orf33, C9orf57, CA12, CA13, CABP4, CACNA1C, CACNA1E, CACYBP, CALHM1, CAMK2A, CAPN1, CAPN5, CAPSL, CASK, CASP5, CBFA2T3, CBLL1, CCDC144A, CCDC158, CCDC172, CCDC190, CCDC73, CCIN, CCL4, CCNG1, CCNK, CCNL2, CCSAP, CD4, CD53, CD69, CD80, CD83, CDC23, CDC27, CDC34, CDC42BPB, CDC50A, CDC5L, CDH10, CDH9, CDK13, CDK14, CDK19, CDK7, CDK9, CDKL2, CDKL5, CDKN1C, CDKN2A, CDKN2C, CEACAM1, CENPI, CENPK, CENPM, CEP57L1, CERS5, CERS6, CFAP20DC, CFAP74, CHCHD3, CHD1, CHD8, CHEK2, CHM, CHMP5, CHN1, CHRNB4, CHST11, CIAPIN1, CISD1, CKAP2, CKMT1A, CLDN22, CLEC12A, CLEC1B, CLEC5A, CLIC2, CLK2, CLPTM1, CLTRN, CMSS1, CMTM4, CMTR2, CNBD1, CNOT12, CNOT6L, CNP, CNTLN, COA1, COBLL1, COG6, COG7, COL21A1, COL4A4, COMMD3, COP1, COPS3, COPS6, COPS8, COX4I2, COX6A1, COX7B, COX7B2, COX8A, CPLANE1, CPLX1, CPLX2, CPNE1, CPSF7, CPT2, CRABP2, CREB5, CRISPLD2, CRLF2, CSGALNACT2, CSK, CSNK1A1, CSRNP3, CST7, CSTA, CSTF1, CTLA4, CTNNAL1, CTNNBL1, CTR9, CTRC, CTSC, CUEDC1, CUL7, CUL9, CUX1, CUX2, CWC27, CWF19L1, CXCL14, CXCL5, CXCL6, CXCL9, CYB561, CYB5A, CYB5R4, CYP24A1, CYP2C18, CYP4A11, CYP7A1, CYRIB, DAPK3, DARS1, DARS2, DBR1, DCAF5, DCANP1, DCBLD1, DCLRE1B, DCTN2, DCUN1D3, DDI2, DDR1, DDX3Y, DDX59, DEFB107A, DEFB125, DEK, DENND2B, DENND4C, DERA, DFFB, DGAT2L6, DGCR2, DGKG, DGKH, DHDDS, DHRSX, DHTKD1, DIP2B, DLG4, DLL1, DLX3, DMBT1, DMRT3, DNAAF10, DNAAF2, DNAI7, DNAJB9, DNAJC10, DNAJC12, DNAJC28, DNAJC3, DNER, DOCK10, DQX1, DRD3, DSC2, DSTYK, DTNB, DTX4, DUSP1, DUSP11, DUSP3, DYNLT2, DYRK4, EDIL3, EEF1AKMT1, EFCAB14, EGFR, EGR1, EGR2, EIF1, EIF2AK2, EIF2AK4, EIF2B1, EIF4ENIF1, EIF5A, ELAVL3, ELF1, ELL, ELMOD2, ELP2, ELP4, EMB, EMID1, EML5, EMP2, EMX2, ENTPD5, EPAS1, EPB41L1, EPB41L2, EPB41L4B, EPHB3, EPHX3, EPHX4, ERAL1, ERCC6, ERCC6L, ERCC8, ERICH3, ERLIN1, ERMAP, ESR1, ETV1, ETV5, ETV7, EVA1C, EVI5, EXOC5, EXOC8, EXOG, EXT2, EYA3, F3, FABP2, FAF1, FAM117B, FAM120A, FAM171A1, FAM174B, FAM181A, FAM199X, FANCL, FAR1, FAT4, FBXL13, FBXL5, FBXO11, FBXO15, FBXO16, FBXO2, FBXO21, FBXO24, FBXO31, FBXW10, FBXW10B, FBXW5, FBXW7, FCHSD1, FCN2, FCRL1, FCRL5, FECH, FEZ2, FGF23, FGF7, FGFR1, FGFR4, FGG, FKBP1A, FKBP4, FKBP9, FLACC1, FLNA, FLRT2, FLT1, FMN1, FMR1, FNDC3B, FNIP1, FNTB, FOXN2, FOXRED2, FREM1, FRG1, FRMD7, FRMPD4, FSCB, FSHR, FSTL1, FYN, FZD9, GABRB1, GABRB3, GALK2, GALNS, GALP, GARIN6, GAS2, GAS6, GATA2, GATAD2B, GBA3, GBP1, GBP4, GCC2, GCM1, GEM, GFRAL, GGH, GHRHR, GIMAP2, GINS2, GJA1, GLE1, GLMN, GLYATL2, GMIP, GNAT2, GNB4, GNG4, GNG7, GNGT2, GNRH1, GOLGA1, GOLGA7, GOLT1B, GOPC, GORASP2, GP2, GPAT4, GPATCH8, GPD1L, GPHA2, GPN1, GPR37, GPR63, GPR75, GPRASP3, GPRC5D, GPRC6A, GPX2, GRHL3, GRIK3, GRK2, GRSF1, GSE1, GSTCD, GTF2H3, GTF2IRD1, GTF2IRD2, GTF2IRD2B, GTF3C2, GTSF1L, GUCY1B1, H3C12, H3C6, H4C7, HACL1, HAGH, HAL, HAND2, HAP1, HAPSTR1, HAUS2, HBA1, HBA2, HBZ, HCFC2, HDC, HEATR9, HECTD4, HECW1, HELQ, HEMK1, HERC3, HERC4, HERPUD1, HIPK4, HLF, HLTF, HMGB1, HMGCR, HMGCS2, HMGN5, HNMT, HNRNPA1, HNRNPH3, HNRNPLL, HOGA1, HOMER1, HOOK3, HOXA2, HPCAL4, HPRT1, HS3ST3B1, HS3ST4, HS3ST5, HSD11B1L, HSD17B12, HSD17B2, HSD17B3, HSD17B6, HSD17B7, HSDL1, HSH2D, HSP90AA1, HSP90AB1, HSP90B1, HSPA6, HTRA2, IDH3A, IFI27L1, IFI27L2, IFNGR1, IFT57, IFT88, IKBKB, IL1RAP, IL20RA, IL23A, IL33, IL33R, IL36B, IL3RA, ILF3, IMMP2L, IMPG2, INA, INO80E, INPP5A, INPP5D, INTS12, IRAK4, IRF3, IRF9, IRX5, ITGB8, ITIH2, ITPR2, JADE2, JAK1, JAKMIP2, JAM3, JMJD1C, JPT1, KBTBD11, KCNA10, KCNA2, KCND2, KCNG3, KCNJ14, KCNK2, KCNK6, KCNQ2, KCNS2, KCTD18, KDM2A, KDM2B, KHDRBS1, KHDRBS3, KIAA1328, KIF24, KIF25, KIF2A, KIF2B, KIFAP3, KIFC3, KIR2DL1, KIR2DS4, KIT, KLF3, KLF9, KLHL11, KLHL27, KLHL28, KLHL29, KLHL3, KLHL32, KLHL40, KLHL41, KLHL42, KPNA2, KRT82, LACRT, LAMB2, LAMC1, LAMP5, LARP1, LARP1B, LASP1, LATS2, LCK, LEFTY1, LEO1, LGALS13, LGALS3BP, LGTN, LIAT1, LIG3, LIMD1, LIMK2, LIN28B, LINGO1, LIPK, LMAN1, LMOD2, LMX1B, LONRF3, LPCAT2, LPIN1, LRAT, LRATD1, LRP1B, LRRC19, LRRC49, LRRC58, LRRC8E, LRRIQ4, LRRN3, LRRTM4, LTK, LUZP1, LY96, LYN, LYRM1, LYRM4, LYZL6, MAF, MAGEA11, MAGEA9, MAGEC1, MANSC1, MAP2K5, MAP3K1, MAP3K14, MAP3K2, MAP3K20, MAP4, MAP7, MAPK10, MAPK13, MAPK14, MAPK15, MAPK1IP1L, MAPK6, MAPK8, MAPKAPK5, MARCHF1, MARK4, MAST4, MASTL, MBD3L2, MBNL1, MCAM, MCHR1, MCL1, MCM6, MEGF10, MELK, MEOX1, MEP1B, METTL22, METTL25B, MEX3C, MFF, MFNG, MGAM, MGRN1, MGST1, MGST3, MICAL2, MIEF1, MIOX, MIS12, MKKS, MKNK2, MLH3, MLLT1, MLLT11, MLLT6, MLYCD, MMS22L, MPP4, MPZL3, MR1, MRAP2, MRE11, MRPL45, MRPL50, MRPL55, MRPL57, MRTFA, MS4A5, MS4A7, MSANTD2, MSTO1, MTARC1, MTERF1, MTF2, MTFR1L, MTFR2, MTIF3, MTRF1L, MUC1, MUC17, MUCL3, MYEF2, MYF6, MYL1, MYLK, MYO3A, MYO9B, MYOZ2, MYSM1, N4BP2L2, NAA15, NAA16, NAGLU, NAIP, NANS, NCBP2, NCF2, NCK1, NCKAP1, NCOA2, NCOA3, NDNF, NDUFA1, NDUFA2, NDUFA9, NDUFAF1, NEDD4L, NEDD8, NEGR1, NEK11, NEK9, NEMF, NFE2L1, NFIL3, NIBAN1, NIFK, NIP7, NKAIN3, NKAP, NLGN1, NLGN3, NLRC4, NLRP8, NME7, NPHP1, NPM2, NPR3, NPRL3, NR0B2, NR4A1, NRAS, NRBP1, NRCAM, NRIP3, NRSN1, NRXN3, NSFL1C, NSUN7, NT5DC2, NT5DC3, NTRK1, NUAK1, NUDT4, NUDT7, NUP188, NUSAP1, NYAP1, OAS1, OCM, OLA1, OLFM2, OPTN, ORMDL1, OSBP, OSMR, OSTC, OTUD7B, OXSR1, P2RY13, P4HA2, PAGE1, PAK1IP1, PALD1, PAMR1, PANX1, PARD3B, PARN, PARPBP, PAX2, PBRM1, PCDH18, PCDHGC3, PCDHGC4, PCGF3, PCGF5, PCK1, PCSK5, PDCD1LG2, PDE1B, PDE4B, PDE4DIP, PDHB, PDHX, PDIA5, PDLIM3, PDLIM5, PDSS2, PDXK, PDXP, PFKFB1, PFKFB2, PGAP6, PGBD3, PGF, PGM2, PGM5, PHC1, PHF7, PHKA1, PHKB, PI3, PI4K2A, PI4K2B, PIAS1, PIGA, PIGV, PIK3AP1, PIK3R2, PIM2, PIP4K2A, PIP4P2, PIP5K1C, PIWIL2, PJA1, PJA2, PKIB, PKLR, PKN2, PKP3, PLAT, PLCB4, PLEK, PLEKHA5, PLGRKT, PLK1, PLLP, PLOD2, PLOD3, PLS3, PLXNB2, PMP22, PNLIP, PNPLA7, POGK, POLE, POLG, POLR3F, PON3, POT1, POU4F2, PPARA, PPEF1, PPEF2, PPIF, PPIL1, PPM1E, PPM1F, PPM1G, PPP1R10, PPP1R9A, PPP2R5A, PPP2R5D, PPP3CA, PPP4R2, PPP4R3A, PPT1, PRAMEF1, PREPL, PRF1, PRKAA2, PRKAB1, PRKD1, PRKDC, PRL, PROM1, PRPS1, PRRG1, PRRG4, PSD2, PSKH2, PSMB2, PSMC6, PSME3IP1, PTEN, PTGDR2, PTK6, PTP4A2, PTPN2, PTPN22, PTPN5, PTPN9, PTPRC, PTPRU, PWP1, PXYLP1, QPCT, QSER1, RAB11B, RAB15, RAB21, RAB23, RAB2A, RAB3C, RAB41, RAB8A, RABGAP1, RAD18, RAD21, RAD23B, RAD51AP1, RAD54L, RAG1, RAI14, RAI2, RALA, RALGAPB, RALYL, RAP2C, RARB, RASGEF1A, RASL11B, RAVER2, RB1, RBL1, RBM15, RBM3, RBM38, RBM6, RBPMS, RCBTB2, RCC1, RDH11, RELN, REPS2, RFC5, RFTN2, RHAG, RHOBTB1, RIC8B, RIF1, RIOX2, RNASE8, RNASET2, RND2, RND3, RNF103, RNF125, RNF128, RNF135, RNF150, RNF167, RNF169, RNF17, RNF170, RNF213, RNF215, RNF41, RNF5, RNF7, RNGTT, ROCK1, ROPN1, ROR2, ROS1, RP1L1, RPH3AL, RPL26L1, RPL27A, RPL29, RPL35A, RPRD1B, RPS2, RPS6KC1, RSBN1, RSPH1, RSRP1, RSU1, RTN1, RUBCN, RUFY2, RUMY2, SAE1, SAG, SAMD10, SAMD3, SAMD9, SAP30, SARM1, SC5D, SCAMP3, SCMH1, SCML4, SCP2D1, SCUBE2, SCYL3, SDHAF2, SDHD, SEC31A, SELENOP, SELENOT, SEMA3A, SEMA3B, SEMA6A, SENP2, SENP3, SENP7, SEPSECS, SERAC1, SERINC1, SERINC3, SERP1, SERPINB8, SERPINC1, SFN, SFRP4, SFXN5, SH2D4A, SH3BGRL, SH3RF2, SLA, SLAMF6, SLC10A7, SLC13A4, SLC14A1, SLC15A4, SLC16A12, SLC17A1, SLC17A3, SLC20A2, SLC22A15, SLC24A3, SLC25A14, SLC25A24, SLC25A41, SLC25A5, SLC27A2, SLC2A11, SLC30A7, SLC35A1, SLC35E2B, SLC37A3, SLC37A4, SLC38A1, SLC40A1, SLC41A2, SLC44A5, SLC4A10, SLC4A5, SLC71A2, SLC9A5, SLCO1A2, SLITRK2, SLITRK3, SLX4, SMG1, SMU1, SNAP29, SNAP91, SNCAIP, SNRK, SNTA1, SNTB2, SNX10, SNX7, SOCS7, SOS2, SOX30, SPAG9, SPATA12, SPATA13, SPATA17, SPIN2A, SPO11, SPOCK1, SPPL2B, SPRY2, SPTSSA, SQOR, SRL, SRMS, SRP68, SSR1, ST3GAL3, STAM2, STARD6, STAT3, STIP1, STK10, STK16, STK32C, STK35, STKLD1, STOM, STRAP, STRN, STT3B, STX5, STX7, STXBP4, SUMF2, SUMO2, SUZ12, SV2C, SWAP70, SYCE1, SYPL1, SYT1, SYT7, SYTL4, TAAR1, TAAR6, TAF11, TAF2, TAF9B, TANC2, TAOK1, TASP1, TBC1D1, TBC1D24, TBP, TBR1, TBX5, TCF3, TCFL5, TCL1B, TCN2, TDRD3, TENM2, TEPSIN, TES, TESK1, TET2, TEX10, TEX30, TFB1M, TFRC, TGFB1, TGFBR1, TGFBR2, TGM5, THAP1, THPO, THRB, THRSP, THSD7A, TIA1, TIFA, TIFAB, TIMM9, TIPRL, TJP2, TK2, TLE2, TLL1, TLR7, TMC4, TMED3, TMEM143, TMEM165, TMEM167B, TMEM196, TMEM223, TMEM234, TMEM45A, TMPRSS2, TMSB4X, TMTC4, TMX2, TNFRSF11A, TNFRSF12A, TNFRSF17, TNNI3K, TNRC18, TOP2B, TOP3B, TP53, TP53RK, TP63, TPD52L3, TPI1, TPP2, TPRG1, TPT1, TPTE2, TRAF2, TRD, TRHDE, TRIM16, TRIM25, TRIM45, TRIM49, TRIM5, TRIM52, TRIM65, TRIM67, TRIM8, TRIP12, TRIR, TRPC7, TRPM6, TRPV1, TSLIG3C, TSSK1B, TTC19, TTC3, TTC38, TTC39B, TTC7B, TTLL11, TTLL3, TTYH1, TWF1, TWF2, TXNDC8, TXNL4B, TYW3, UBA1, UBA2, UBAC2, UBAP1, UBE2C, UBE2D2, UBE2D3, UBE2L3, UBE2R2, UBE2V2, UBE3A, UBQLN2, UBQLN4, UBTD2, UBXN4, UCHL5, UCKL1, UHMK1, UHRF1, ULBP1, ULK2, ULK4, UNKL, USP1, USP10, USP14, USP22, USP24, USP25, USP29, USP33, USP34, USP40, USP7, USP8, UTP15, UTP20, VAMP3, VANGL2, VAPA, VASP, VENTX, VGLL3, VHL, VIP, VPS11, VPS26A, VPS37D, VRK2, VSIR, VWF, WDR17, WDR3, WDR77, WDR93, WEE1, WNK2, WSB1, WSB2, WT1, WWP2, XBP1, XIAP, XRCC4, XRCC5, YBEY, YBX2, YPEL2, YPEL4, YTHDF1, YTHDF3, ZBED1, ZBTB1, ZBTB10, ZBTB11, ZBTB16, ZBTB44, ZBTB47, ZC3HAV1L, ZCCHC9, ZDHHC11, ZDHHC14, ZDHHC15, ZFAT, ZIK1, ZKSCAN2, ZMPSTE24, ZMYM5, ZNF107, ZNF12, ZNF157, ZNF18, ZNF180, ZNF197, ZNF200, ZNF22, ZNF223, ZNF239, ZNF256, ZNF264, ZNF282, ZNF285, ZNF286A, ZNF287, ZNF32, ZNF322, ZNF324B, ZNF345, ZNF354A, ZNF366, ZNF396, ZNF416, ZNF444, ZNF451, ZNF461, ZNF479, ZNF532, ZNF551, ZNF558, ZNF562, ZNF563, ZNF583, ZNF611, ZNF764, ZNF785, ZNF786, ZNF791, ZNF862, ZNRF3, ZP2, ZPBP2, ZRANB2, ZSCAN9, ZSWIM7
Column: supp_31.19.1933_Supplemental_Tables_A35.xlsx-Table_S11-Unnamed_2
Caption: Supplemental Material

Genes (892): ABCA12, ABCB5, ABCD2, ABHD12B, ABHD6, ACO2, ACOX2, ACSL4, ACTR1B, ACTR2, ACTR8, ACVR1, ACVR2A, ADAM19, ADCY7, ADH5, ADNP, ADRA2C, AGA, AKIRIN2, AKT3, ALG12, ALX1, ANAPC2, ANAPC7, ANGPT2, ANKHD1, ANKK1, ANKRD17, ANP32D, APEX1, APLP1, AQP2, AREL1, ARF3, ARGFX, ARHGAP19, ARID1A, ARID4B, ARL5A, ARL8A, ASB5, ASB9, ASGR1, ASH2L, ASIC1, ASNSD1, ATL3, ATM, ATP1B4, ATP2A2, ATP5F1C, ATP5MK, ATP5PB, ATP5PD, ATP6V1C1, ATP6V1G3, ATP8A1, ATPSCKMT, ATXN7L1, B4GALNT4, B4GALT4, BAG2, BANK1, BANP, BAP1, BCL10, BCL2L11, BCL6, BCLAF3, BET1, BLMH, BLTP3A, BMAL1, BOLA3, BPTF, BRCA1, BRD7, BRDT, BRI3BP, BST1, BTN3A3, BZW1, C11orf65, C12orf56, C2orf42, C5orf22, C9orf57, CA12, CABP4, CALHM1, CAMK2A, CAPN1, CAPN5, CAPSL, CASK, CASP5, CBFA2T3, CCDC144A, CCDC158, CCDC172, CCDC190, CCIN, CCL4, CCNG1, CCNK, CCSAP, CD4, CD53, CD69, CD80, CD83, CDC23, CDC27, CDC34, CDC42BPB, CDC50A, CDH10, CDH9, CDK13, CDK14, CDK19, CDK7, CDK9, CDKL2, CDKN2A, CDKN2C, CEACAM1, CENPI, CENPK, CENPM, CFAP74, CHCHD3, CHD1, CHEK2, CHM, CHMP5, CHN1, CHRNB4, CHST11, CISD1, CKAP2, CLEC5A, CLIC2, CLK2, CLPTM1, CLTRN, CMTM4, CMTR2, CNBD1, CNOT12, COA1, COBLL1, COL21A1, COL4A4, COPS3, COX4I2, COX6A1, COX7B, COX7B2, COX8A, CPNE1, CPSF7, CPT2, CRABP2, CRLF2, CSGALNACT2, CSK, CSTA, CSTF1, CTLA4, CTNNAL1, CTR9, CTRC, CTSC, CUEDC1, CUL7, CUX1, CUX2, CWC27, CXCL14, CXCL5, CXCL6, CYB561, CYB5A, CYB5R4, CYP24A1, CYP2C18, CYP4A11, CYP7A1, DARS2, DCANP1, DCBLD1, DCLRE1B, DCTN2, DDI2, DDX3Y, DDX59, DEFB107A, DEFB125, DEK, DENND4C, DFFB, DGKH, DHDDS, DHTKD1, DIP2B, DLG4, DLL1, DLX3, DMRT3, DNAJC10, DNAJC12, DNER, DQX1, DRD3, DSTYK, DTNB, DTX4, DUSP1, DUSP3, DYNLT2, DYRK4, EDIL3, EEF1AKMT1, EFCAB14, EGFR, EGR1, EGR2, EIF1, EIF2AK2, EIF2AK4, EIF2B1, EIF4ENIF1, ELAVL3, ELF1, ELL, ELMOD2, ELP2, ELP4, EMB, EMID1, EMP2, ENTPD5, EPAS1, EPB41L1, EPB41L2, EPB41L4B, EPHB3, EPHX3, ERAL1, ERCC6, ERCC8, ERLIN1, ESR1, ETV1, ETV5, EVA1C, EXOC8, EXOG, EXT2, EYA3, F3, FABP2, FAF1, FAM117B, FAM120A, FAM181A, FAM199X, FANCL, FBXL5, FBXO15, FBXO16, FBXO21, FBXO31, FBXW10, FBXW5, FCHSD1, FCN2, FCRL1, FECH, FEZ2, FGF7, FGG, FKBP1A, FKBP4, FKBP9, FLNA, FLRT2, FLT1, FMR1, FNDC3B, FNIP1, FNTB, FOXRED2, FREM1, FRG1, FRMD7, FRMPD4, FSHR, FSTL1, GABRB1, GABRB3, GALNS, GARIN6, GATA2, GATAD2B, GBP1, GBP4, GCM1, GEM, GFRAL, GGH, GINS2, GJA1, GLE1, GLMN, GMIP, GNG4, GNRH1, GOLGA1, GOLGA7, GOLT1B, GORASP2, GPATCH8, GPHA2, GPN1, GPR63, GPRASP3, GRIK3, GRK2, GRSF1, GSTCD, GTF2H3, GTF2IRD2, GTSF1L, GUCY1B1, HACL1, HAGH, HAL, HAND2, HAP1, HAUS2, HBZ, HCFC2, HDC, HECW1, HEMK1, HERC4, HERPUD1, HIPK4, HLF, HLTF, HMGB1, HMGCR, HMGCS2, HMGN5, HNMT, HNRNPA1, HNRNPH3, HNRNPLL, HOMER1, HOOK3, HOXA2, HPCAL4, HPRT1, HS3ST3B1, HS3ST5, HSD11B1L, HSD17B12, HSD17B2, HSD17B3, HSD17B6, HSD17B7, HSDL1, HSH2D, HSP90AA1, HSP90AB1, HSP90B1, HTRA2, IDH3A, IFT57, IFT88, IL20RA, IL33, IL33R, IL3RA, ILF3, IMPG2, INO80E, INPP5A, INPP5D, INTS12, IRF3, IRF9, IRX5, ITGB8, ITIH2, ITPR2, JADE2, JAKMIP2, JAM3, JMJD1C, JPT1, KBTBD11, KCNA2, KCND2, KCNG3, KCNJ14, KCNK2, KCTD18, KHDRBS1, KIF25, KIF2A, KIF2B, KIFC3, KIR2DL1, KLF9, KLHL11, KLHL29, KLHL32, KLHL40, KLHL42, KPNA2, LAMB2, LAMC1, LARP1, LARP1B, LATS2, LCK, LEFTY1, LEO1, LGALS13, LGALS3BP, LGTN, LIG3, LIMD1, LIMK2, LIPK, LMAN1, LPCAT2, LRAT, LRP1B, LRRC19, LRRC8E, LRRN3, LTK, LUZP1, LY96, LYRM1, LYZL6, MAF, MAGEA11, MAGEC1, MAP3K2, MAP4, MAPK10, MAPK13, MAPK14, MAPK1IP1L, MAPK6, MAPKAPK5, MCHR1, MELK, MFNG, MGRN1, MGST1, MGST3, MIEF1, MIOX, MIS12, MKNK2, MLLT1, MLYCD, MMS22L, MPP4, MPZL3, MR1, MRAP2, MRE11, MRPL55, MRPL57, MS4A5, MS4A7, MSANTD2, MTARC1, MTERF1, MTF2, MTFR1L, MTFR2, MTIF3, MUCL3, MYEF2, MYF6, MYL1, MYLK, MYO3A, NAA15, NAA16, NAGLU, NAIP, NCBP2, NCF2, NCK1, NCOA2, NCOA3, NEGR1, NEK11, NEK9, NFE2L1, NIBAN1, NIP7, NLGN3, NLRC4, NME7, NPM2, NPRL3, NR0B2, NR4A1, NRIP3, NRSN1, NRXN3, NT5DC2, NT5DC3, NUAK1, NUDT4, NUSAP1, OAS1, OLA1, OLFM2, OPTN, ORMDL1, OSBP, OSMR, OSTC, P2RY13, P4HA2, PAGE1, PAK1IP1, PAMR1, PARD3B, PARPBP, PAX2, PBRM1, PCGF3, PCGF5, PCK1, PDCD1LG2, PDE4DIP, PDHB, PDHX, PDIA5, PDLIM5, PDSS2, PDXP, PFKFB2, PGAP6, PGF, PGM2, PGM5, PHF7, PHKB, PI3, PIAS1, PIK3R2, PIM2, PIP4P2, PJA1, PJA2, PKIB, PKN2, PLAT, PLEKHA5, PLGRKT, PLK1, PLLP, PLOD2, PLXNB2, PMP22, PNLIP, PNPLA7, POGK, POLG, PON3, POT1, POU4F2, PPEF1, PPEF2, PPM1E, PPM1F, PPM1G, PPP1R10, PPP1R9A, PPP2R5A, PPP2R5D, PPP3CA, PPP4R2, PRKAB1, PRKD1, PRKDC, PRL, PRRG1, PRRG4, PSD2, PSMB2, PTEN, PTPN22, PTPN9, PTPRC, PTPRU, PWP1, PXYLP1, RAB15, RAB2A, RAB3C, RAB41, RABGAP1, RAD18, RAD21, RAD23B, RAD51AP1, RAD54L, RALA, RALGAPB, RALYL, RARB, RASL11B, RB1, RBM15, RBM3, RCBTB2, REPS2, RFTN2, RHAG, RIF1, RIOX2, RNASE8, RNASET2, RND2, RND3, RNF103, RNF125, RNF135, RNF167, RNF17, RNF170, RNF213, RNF215, RNF5, RNF7, RNGTT, RP1L1, RPH3AL, RPRD1B, RPS6KC1, RSBN1, RSPH1, RSRP1, RSU1, RUBCN, RUFY2, SAMD10, SAP30, SCAMP3, SCMH1, SCML4, SCP2D1, SCYL3, SDHD, SEC31A, SELENOP, SEMA3A, SEMA3B, SENP2, SENP7, SEPSECS, SERINC1, SERPINB8, SERPINC1, SFN, SFRP4, SH2D4A, SH3BGRL, SH3RF2, SLAMF6, SLC10A7, SLC13A4, SLC14A1, SLC17A1, SLC17A3, SLC20A2, SLC22A15, SLC24A3, SLC25A14, SLC25A41, SLC27A2, SLC30A7, SLC35A1, SLC37A3, SLC37A4, SLC38A1, SLC40A1, SLC41A2, SLC44A5, SLC4A10, SLC4A5, SLC9A5, SLITRK2, SLX4, SNAP29, SNAP91, SNRK, SOCS7, SOS2, SPAG9, SPATA13, SPATA17, SPIN2A, SPO11, SPOCK1, SPTSSA, SQOR, SRMS, SRP68, SSR1, ST3GAL3, STARD6, STAT3, STIP1, STK10, STK32C, STK35, STRN, STT3B, STX5, STX7, STXBP4, SUMF2, SUMO2, SWAP70, SYPL1, SYT1, SYT7, SYTL4, TAAR1, TANC2, TASP1, TBC1D1, TBC1D24, TBP, TBR1, TCF3, TCFL5, TCL1B, TEPSIN, TES, TESK1, TET2, TFRC, TGFB1, TGFBR1, TGFBR2, THAP1, THPO, THRB, THRSP, TIFAB, TJP2, TK2, TLL1, TMC4, TMEM143, TMEM165, TMEM167B, TMEM196, TMEM234, TMEM45A, TMPRSS2, TMSB4X, TMTC4, TNFRSF11A, TNFRSF17, TNNI3K, TNRC18, TOP2B, TOP3B, TP63, TPI1, TPP2, TPRG1, TPT1, TPTE2, TRAF2, TRHDE, TRIM16, TRIM45, TRIM49, TRIM5, TRIM52, TRIM65, TRIM8, TRPC7, TRPM6, TTC19, TTC38, TTC39B, TTYH1, TWF1, TWF2, TXNDC8, TYW3, UBA2, UBAC2, UBAP1, UBE2C, UBE2D2, UBE2D3, UBE2R2, UBE2V2, UBQLN2, UBQLN4, UBTD2, UCKL1, ULK2, ULK4, UNKL, USP1, USP14, USP24, USP25, USP29, USP34, USP40, USP7, USP8, UTP15, VANGL2, VAPA, VENTX, VGLL3, VHL, VPS26A, VPS37D, VSIR, WDR17, WDR3, WT1, XBP1, XIAP, XRCC5, YBEY, YBX2, YTHDF1, YTHDF3, ZBED1, ZBTB1, ZBTB11, ZBTB16, ZC3HAV1L, ZDHHC11, ZFAT, ZKSCAN2, ZMPSTE24, ZNF107, ZNF12, ZNF180, ZNF197, ZNF239, ZNF256, ZNF282, ZNF286A, ZNF32, ZNF345, ZNF366, ZNF396, ZNF444, ZNF479, ZNF532, ZNF551, ZNF562, ZNF563, ZNF583, ZNF611, ZNF764, ZNF785, ZNF791, ZNF862, ZNRF3, ZP2, ZRANB2, ZSCAN9, ZSWIM7
Column: supp_31.19.1933_Supplemental_Tables_A35.xlsx-Table_S12-Unnamed_1
Caption: Supplemental Material

Genes (958): AAR2, ABCA12, ABCD2, ABHD12B, ABHD6, ACE, ACKR5, ACO1, ACO2, ACOX2, ACP2, ACSL4, ACTB, ACTR1B, ACTR2, ACTR8, ACVR1, ACVR2A, ADAMTSL1, ADCY7, ADGRF4, ADH5, ADNP, ADORA1, ADRA2C, AGA, ALB, ALG12, ALX1, ANAPC2, ANAPC7, ANGPT2, ANKFY1, ANKHD1, ANKK1, ANKRD13A, AOPEP, APEX1, APLP1, AQP2, AREL1, ARFGEF3, ARHGAP19, ARID4B, ARL11, ARL8A, ARL9, ARMC2, ASB17, ASB5, ASB9, ASGR1, ASH2L, ASIC1, ASNSD1, ATG12, ATG3, ATL3, ATM, ATMIN, ATP2A2, ATP2B4, ATP5F1C, ATP5PB, ATP5PD, ATP6V1C1, ATP6V1G3, ATPSCKMT, ATR, ATXN3, ATXN7L1, B4GALNT4, BAG2, BANK1, BANP, BAP1, BCL10, BEND5, BLMH, BLTP3A, BMAL1, BMPR1A, BOLA3, BPNT2, BPTF, BRCA1, BRD2, BRD7, BRDT, BRI3BP, BRSK1, BST1, BTN3A3, BTRC, C11orf65, C12orf56, C19orf12, C2orf42, C5orf22, C9orf57, CA12, CABP4, CACNA1C, CACNA1E, CACYBP, CALHM1, CAMK2A, CAPN1, CAPN5, CAPSL, CASK, CASP5, CBFA2T3, CBLL1, CCDC144A, CCDC158, CCDC172, CCDC190, CCDC73, CCIN, CCL4, CCNG1, CCNL2, CD4, CD53, CD69, CD83, CDC23, CDC27, CDC34, CDC42BPB, CDC50A, CDC5L, CDH10, CDK13, CDK14, CDK19, CDK7, CDK9, CDKL2, CDKL5, CDKN1C, CDKN2A, CDKN2C, CEACAM1, CENPI, CENPK, CENPM, CEP57L1, CERS5, CERS6, CFAP74, CHCHD3, CHD1, CHD8, CHEK2, CHM, CHMP5, CHN1, CHST11, CISD1, CKAP2, CLEC5A, CLIC2, CLK2, CLPTM1, CLTRN, CNOT12, CNOT6L, CNP, COA1, COG6, COG7, COL21A1, COL4A4, COP1, COPS3, COPS6, COPS8, COX4I2, COX6A1, COX7B, COX7B2, COX8A, CPLANE1, CPLX1, CPLX2, CPNE1, CPSF7, CPT2, CRABP2, CRLF2, CSK, CSRNP3, CST7, CSTA, CSTF1, CTLA4, CTNNBL1, CTR9, CTRC, CTSC, CUEDC1, CUL7, CUX1, CWC27, CXCL14, CXCL5, CYB561, CYB5A, CYB5R4, CYP24A1, CYP2C18, CYP4A11, CYP7A1, DAPK3, DARS2, DBR1, DCAF5, DCLRE1B, DDX3Y, DEFB107A, DEFB125, DEK, DERA, DFFB, DGKH, DHDDS, DIP2B, DLG4, DLL1, DMBT1, DNAAF10, DNAAF2, DNAJC10, DNAJC12, DNAJC28, DOCK10, DQX1, DRD3, DSC2, DTNB, DUSP1, DUSP11, DUSP3, DYNLT2, DYRK4, EEF1AKMT1, EFCAB14, EGFR, EGR1, EGR2, EIF2AK2, EIF2AK4, EIF2B1, EIF4ENIF1, EIF5A, ELAVL3, ELF1, ELL, ELMOD2, ELP2, ELP4, EMB, EMID1, EML5, EMP2, EMX2, ENTPD5, EPAS1, EPB41L1, EPB41L2, EPB41L4B, EPHB3, EPHX3, ERCC6, ERMAP, ESR1, ETV1, ETV5, ETV7, EVI5, EXOC8, EXT2, EYA3, F3, FAM117B, FAM120A, FAM171A1, FAM174B, FAM181A, FAM199X, FANCL, FAR1, FBXL5, FBXO11, FBXO15, FBXO21, FBXO31, FBXW10, FBXW5, FBXW7, FCHSD1, FCN2, FCRL1, FCRL5, FECH, FGF23, FGF7, FGFR1, FGFR4, FGG, FKBP1A, FKBP4, FLACC1, FLNA, FLT1, FMR1, FNDC3B, FNIP1, FNTB, FOXN2, FOXRED2, FREM1, FRG1, FRMD7, FRMPD4, FSCB, FSHR, FSTL1, FYN, FZD9, GABRB3, GALK2, GALNS, GAS2, GATA2, GBP1, GBP4, GCC2, GGH, GHRHR, GIMAP2, GINS2, GJA1, GLE1, GLYATL2, GMIP, GNRH1, GOLGA7, GOLT1B, GORASP2, GP2, GPATCH8, GPD1L, GPN1, GPR37, GPR63, GPR75, GPRC5D, GPRC6A, GPX2, GRHL3, GRIK3, GRK2, GSE1, GTF2IRD2, GTF3C2, GUCY1B1, HACL1, HAGH, HAL, HAND2, HAP1, HBA1, HCFC2, HDC, HEATR9, HECW1, HELQ, HEMK1, HERC3, HERC4, HMGB1, HMGCS2, HNRNPLL, HOGA1, HOOK3, HOXA2, HPCAL4, HS3ST3B1, HS3ST5, HSD11B1L, HSD17B3, HSD17B7, HSDL1, HSH2D, HSP90AA1, HSP90B1, HSPA6, HTRA2, IFI27L1, IFT88, IKBKB, IL20RA, IL33, IL33R, IL36B, IL3RA, IMPG2, INO80E, INPP5A, INPP5D, INTS12, IRAK4, IRF9, ITIH2, ITPR2, JADE2, JAK1, JAKMIP2, JAM3, JMJD1C, JPT1, KBTBD11, KCNA10, KCND2, KCNG3, KCNJ14, KCNK6, KCNQ2, KCNS2, KDM2A, KDM2B, KHDRBS1, KHDRBS3, KIF25, KIF2B, KIFC3, KIR2DL1, KLF3, KLF9, KLHL11, KLHL27, KLHL28, KLHL29, KLHL3, KLHL40, KLHL42, KRT82, LACRT, LAMB2, LAMC1, LAMP5, LARP1, LARP1B, LATS2, LCK, LEFTY1, LGALS3BP, LGTN, LIAT1, LIG3, LIMK2, LINGO1, LIPK, LMAN1, LMX1B, LPCAT2, LRAT, LRATD1, LRP1B, LRRC19, LRRC58, LTK, LUZP1, LYN, LYZL6, MAGEA11, MAGEC1, MANSC1, MAP3K14, MAP3K2, MAP4, MAP7, MAPK13, MAPK14, MAPK15, MAPK1IP1L, MAPK6, MAPKAPK5, MARCHF1, MAST4, MBD3L2, MCAM, MCHR1, MCM6, MELK, MEOX1, MEP1B, METTL22, MEX3C, MFNG, MGAM, MGST1, MGST3, MIEF1, MIOX, MIS12, MKKS, MKNK2, MLH3, MLLT1, MLLT11, MLYCD, MPP4, MR1, MRAP2, MRE11, MRPL45, MRPL57, MRTFA, MS4A5, MSANTD2, MSTO1, MTARC1, MTERF1, MTF2, MTFR1L, MTFR2, MTRF1L, MUCL3, MYLK, MYO3A, MYO9B, N4BP2L2, NAA16, NAGLU, NAIP, NANS, NCBP2, NCF2, NCK1, NCKAP1, NCOA2, NCOA3, NDNF, NDUFA1, NDUFA2, NDUFA9, NEDD8, NEK11, NEK9, NFE2L1, NIBAN1, NIFK, NIP7, NKAP, NLGN1, NLGN3, NLRC4, NLRP8, NME7, NPM2, NPRL3, NR0B2, NR4A1, NRBP1, NRCAM, NRIP3, NRXN3, NT5DC2, NT5DC3, NTRK1, NUAK1, NUP188, NUSAP1, NYAP1, OAS1, OLFM2, OPTN, ORMDL1, OTUD7B, OXSR1, PAGE1, PALD1, PAMR1, PARD3B, PAX2, PBRM1, PCDH18, PCGF3, PDCD1LG2, PDE4DIP, PDHB, PDHX, PDIA5, PDLIM3, PDXP, PFKFB1, PFKFB2, PGAP6, PGF, PGM5, PHF7, PHKB, PI3, PI4K2A, PI4K2B, PIAS1, PIGA, PIGV, PIK3AP1, PIP4P2, PIP5K1C, PJA1, PJA2, PKIB, PKLR, PKN2, PLAT, PLCB4, PLEK, PLGRKT, PLK1, PLOD3, PLS3, PLXNB2, PMP22, PNPLA7, POGK, POLR3F, POT1, PPARA, PPEF1, PPM1E, PPM1F, PPP2R5A, PPP2R5D, PPP4R2, PPP4R3A, PRF1, PRKAB1, PRKD1, PRKDC, PRL, PRRG1, PRRG4, PSD2, PSMB2, PTEN, PTGDR2, PTK6, PTP4A2, PTPN2, PTPN22, PTPN9, PWP1, QSER1, RAB11B, RAB15, RAB23, RAB2A, RAB3C, RAB41, RAB8A, RABGAP1, RAD54L, RAG1, RAI14, RALGAPB, RALYL, RAP2C, RARB, RASGEF1A, RASL11B, RAVER2, RB1, RBL1, RBM15, RBM3, RBM38, RCBTB2, RCC1, RELN, REPS2, RFC5, RFTN2, RHAG, RHOBTB1, RIF1, RIOX2, RNASE8, RNASET2, RND2, RNF128, RNF150, RNF167, RNF17, RNF213, RNF215, RNF7, RNGTT, ROCK1, ROS1, RP1L1, RPH3AL, RPL27A, RPS6KC1, RSBN1, RSPH1, RSRP1, RSU1, RUBCN, RUFY2, RUMY2, SAE1, SAG, SAMD10, SAMD9, SAP30, SARM1, SCAMP3, SCMH1, SCP2D1, SCUBE2, SCYL3, SDHAF2, SDHD, SEC31A, SEMA3A, SEMA3B, SENP2, SENP3, SERAC1, SERP1, SERPINB8, SERPINC1, SFRP4, SFXN5, SH2D4A, SH3BGRL, SH3RF2, SLAMF6, SLC10A7, SLC14A1, SLC15A4, SLC16A12, SLC17A1, SLC17A3, SLC24A3, SLC25A14, SLC2A11, SLC30A7, SLC35E2B, SLC37A3, SLC37A4, SLC38A1, SLC41A2, SLC44A5, SLC4A5, SLC71A2, SLC9A5, SLCO1A2, SLX4, SMG1, SMU1, SNAP91, SNCAIP, SNRK, SNTB2, SNX10, SOCS7, SOS2, SPAG9, SPATA13, SPIN2A, SPOCK1, SPRY2, SPTSSA, SQOR, SRL, SRP68, SSR1, STAM2, STARD6, STK16, STKLD1, STOM, STRN, STX5, STXBP4, SUMF2, SUZ12, SV2C, SWAP70, SYCE1, SYPL1, SYT1, SYTL4, TAAR6, TAF11, TANC2, TBC1D1, TBC1D24, TBP, TBR1, TCF3, TCFL5, TCL1B, TDRD3, TENM2, TES, TESK1, TET2, TEX10, TFB1M, TGFBR1, TGFBR2, TGM5, THAP1, THRB, THRSP, THSD7A, TIA1, TIFA, TIFAB, TIPRL, TLL1, TLR7, TMC4, TMED3, TMEM143, TMEM167B, TMEM196, TMEM223, TMEM234, TMEM45A, TMPRSS2, TMTC4, TMX2, TNFRSF11A, TNFRSF17, TNNI3K, TNRC18, TOP2B, TP53, TP53RK, TP63, TPI1, TPP2, TPT1, TPTE2, TRAF2, TRHDE, TRIM16, TRIM25, TRIM45, TRIM5, TRIM52, TRIM65, TRIM67, TRIP12, TRIR, TRPC7, TRPM6, TSLIG3C, TSSK1B, TTC19, TTC38, TTC7B, TTLL3, TTYH1, TWF2, TXNDC8, TYW3, UBA1, UBA2, UBAC2, UBAP1, UBE2C, UBE2D3, UBE2L3, UBE2V2, UBE3A, UBQLN4, UBTD2, UBXN4, UCHL5, UCKL1, UHMK1, ULK2, ULK4, UNKL, USP10, USP14, USP22, USP24, USP25, USP33, USP34, USP40, USP8, UTP15, UTP20, VAMP3, VANGL2, VAPA, VASP, VGLL3, VIP, VPS11, VPS37D, VRK2, VWF, WDR93, WNK2, WT1, XIAP, XRCC4, YBX2, YPEL4, YTHDF1, YTHDF3, ZBED1, ZBTB10, ZBTB11, ZBTB16, ZC3HAV1L, ZDHHC15, ZIK1, ZKSCAN2, ZMPSTE24, ZNF107, ZNF12, ZNF197, ZNF200, ZNF223, ZNF264, ZNF285, ZNF287, ZNF345, ZNF354A, ZNF396, ZNF444, ZNF451, ZNF479, ZNF551, ZNF558, ZNF611, ZNF764, ZNF785, ZNRF3, ZP2, ZPBP2, ZRANB2, ZSCAN9, ZSWIM7
Column: supp_31.19.1933_Supplemental_Tables_A35.xlsx-Table_S13-Unnamed_1
Caption: Supplemental Material

Paper: PMC5710139 (part 2 of 3)
